Paper: PMC11267768
Source: Rummagene, which extracts columns of genes from supplementary tables. Genes are given as human symbols even where the study used another organism, and not in the table's order.

Column: 12967_2024_5517_MOESM6_ESM.xlsx-Foglio1-node1
Genes (19): OXSM SCAP DLAT ACSF3 CS BRCA1 ACO2 AASDH ACSL1 ACACB ACACA PALB2 ACSL4 FASN NDUFAB1 CPT1A MCAT AASDHPPT ACLY

Column: 12967_2024_5517_MOESM6_ESM.xlsx-Foglio1-node2
Genes (20): OXSM DLAT MCAT PALB2 ACSL1 ACACA ACACB ACLY CS SUCLG1 SREBF1 ACO2 CPT1A NDUFAB1 ACSF3 BRCA1 ACSL4 AASDHPPT FASN SCAP

Column: 12967_2024_5517_MOESM6_ESM.xlsx-Foglio1-node1_1
Genes (20): GOT1L1 GOT2 LDHC PKM MDH2 ME2 TKT H6PD ENO1 G6PD ALDOA PFKM LDHA GPI MPI PKLR GOT1 GAPDH ME1 PC

Column: 12967_2024_5517_MOESM6_ESM.xlsx-Foglio1-node2_1
Genes (20): GPI ME1 TKT PFKM LDHC MPI GOT1 MDH2 ME2 ENO1 PKM GOT1L1 PKLR TPI1 PC GAPDH G6PD H6PD GOT2 LDHA
